Paper: PMC11499093
Gene lists read by software from the paper's tables and supplementary files (Rummagene). Names were converted to human gene symbols, whatever the organism studied; row order is not kept.

Column: Table4.xlsx-pre-treatment_irTD_vs_non-irTD-proteinID; Table4.xlsx-non-irTD_pre_vs_post-treatment-proteinID; Table4.xlsx-irTD_pre_vs_post-treatment-proteinID; Table4.xlsx-post-treatment_irTD_vs_non-irTD-proteinID
Genes (67): TSLP, CCL2, CCL19, IL2, IL6, TNFSF14, FGF7, CCL25, CCL28, CCL14, AR, GDF15, SPP1, CXCL9, IGFBP4, IGFBP3, PROK1, CXCL5, TNFRSF11B, KITLG, EGF, PIGF, LIF, IL7, IL11, CCL23, IGFBP1, IL6R, IL10, CSF1, IL5, CXCL16, BDNF, IL4, GDNF, IFNL1, CXCL11, VEGFA, CCL1, NTF4, CCL8, IL1RN, FGF4, IL15, IL31, ICAM1, NTF3, VEGFD, PF4, CXCL10, CCL5, CCL13, TIMP1, IL17F, CXCL13, IFNL2, IGFBP6, IL13, IL17A, CCL27, HGF, CCL7, CCL17, IL9, BTC, MIF, CCL20
